Source: Rummagene, which extracts columns of genes from supplementary tables. Genes are given as human symbols even where the study used another organism, and not in the table's order.

Genes (35): IFIH1, RNASEH2C, SPRED2, IKZF3, TYK2, SLC15A4, TNFAIP3, LYN, ATXN1, PTPRC, MYNN, ANKS1A, IKZF1, WDFY4, IL10, STAT4, BANK1, BACH2, IL21, TNIP1, NCF2, JAZF1, IL12A, IRF8, PTPN22, BLTP3A, RNF114, GRB2, BLK, CD44, TMEM39A, FCGR2A, TNFSF4, CCL22, LBH
Column: lupus-13-2-s001.pdf-1-Gene

Genes (15): IFITM1, FBXO31, HELZ2, FKBP5, PDE7A, MX1, PARP9, HLA-A, IFIT1, CIMAP1B, IFI44L, CHST12, CMPK2, IRF7, PLSCR1
Column: lupus-13-2-s001.pdf-3-Gene_annotation

Paper: PMC13536080
